Source: Rummagene, which extracts columns of genes from supplementary tables. Genes are given as human symbols even where the study used another organism, and not in the table's order.

Genes (29): GALM, APOL6, AIM2, ADAR, BTN3A1, BST2, EIF2AK2, CEACAM1, DHRS9, CCL8, DRAP1, GBP1, DHX58, BATF2, ATF3, CASP1, ETV7, DYNLT1, GADD45B, CXCL10, C1QA, ABCA1, RIGI, ACTA2, CPT1B, EPSTI1, FBXO6, COP1, CHMP5
Column: JLB-105-603-s001.docx-1-ISG_1
Caption: phenotype and function of intrahepatic immune cells differ considerably to that of their peripheral counterparts.**1**  Supplementary Information  Click here for additional data file

Genes (31): HSH2D, HERC6, GBP2, ISG20, GBP4, IFIT2, IFI35, TRANK1, LAMP3, GBP3, HES4, HERC5, IFI44L, IFI16, IFIT5, IRF4, GBP6, IRF9, GBP5, IFI44, IFIT1, IFIT3, RNF213, ISG15, IRF7, LAP3, IFITM1, IDO1, INKA1, IFITM3, IFIH1
Column: JLB-105-603-s001.docx-1-ISG_3
Caption: phenotype and function of intrahepatic immune cells differ considerably to that of their peripheral counterparts.**1**  Supplementary Information  Click here for additional data file

Genes (27): HELZ2, PARP14, PARP10, NBN, OASL, NCOA7, LGALS9, OAS1, NTNG2, OTOF, PLSCR1, OAS2, MDK, PML, OAS3, LGALS3BP, LHFPL2, NT5C3A, MT2A, LY6E, MOV10, MX1, MT1A, PARP12, PARP9, NMI, PHF11
Column: JLB-105-603-s001.docx-1-ISG_5
Caption: phenotype and function of intrahepatic immune cells differ considerably to that of their peripheral counterparts.**1**  Supplementary Information  Click here for additional data file

Genes (31): SRBD1, TMEM140, STAT1, SP100, RHBDF2, TRIM5, TNFSF10, RTP4, TRAFD1, SP140, TCN2, TRIM21, PSMB9, TRIM38, TRIM22, RBCK1, SAMD9L, SERPING1, REC8, SOCS1, SAMD9, TRIM25, SP110, TAP1, RSAD2, TAP2, STAT2, SCO2, TDRD7, TNFAIP6, TIMM10
Column: JLB-105-603-s001.docx-1-ISG_7
Caption: phenotype and function of intrahepatic immune cells differ considerably to that of their peripheral counterparts.**1**  Supplementary Information  Click here for additional data file

Genes (10): TRIM6, ZNFX1, ZC3HAV1, ZNF684, XAF1, ZBP1, WARS1, UBE2L6, UNC93B1, TRIM56
Column: JLB-105-603-s001.docx-1-ISG_9
Caption: phenotype and function of intrahepatic immune cells differ considerably to that of their peripheral counterparts.**1**  Supplementary Information  Click here for additional data file

Genes (39): CD6, CCR7, CD5, CDC25B, APBA2, CDC14A, ANK3, ACVR2B, CISH, BCL11B, CD69, CD3D, CD40LG, ACTN1, CDR2, CCL5, ADA, BIN2, ANXA1, CD247, CD28, BAG3, ADRB2, C1orf21, ATP1A1, CD3E, CD27, CD40, NOL4L, CD8A, CD4, CAMK4, CD3G, CD80, BUB1B, CCND2, AQP3, CD8B, CD2
Column: JLB-105-603-s001.docx-2-AAK1
Caption: phenotype and function of intrahepatic immune cells differ considerably to that of their peripheral counterparts.**1**  Supplementary Information  Click here for additional data file

Genes (39): GZMH, GNLY, CTSB, FYN, GATA3, HAVCR2, CTSW, GBP2, DUSP16, DNAJB1, GALT, IFITM1, DNASE1L3, GFI1, DOCK9, GZMK, FLT3LG, HOXB2, HSPA1L, CTLA4, DUSP2, GZMB, IL2RB, FBLN5, ID2, IFNG, DPP4, GBP1, GABARAPL1, IL2RA, IL18R1, GIMAP4, GPSM3, FHIT, FCGBP, FYB1, IDO1, ADGRG1, GIMAP2
Column: JLB-105-603-s001.docx-2-CST7
Caption: phenotype and function of intrahepatic immune cells differ considerably to that of their peripheral counterparts.**1**  Supplementary Information  Click here for additional data file

Genes (39): KLRB1, LEF1, MLLT3, NPDC1, KLRG1, LYAR, MPP7, MATN2, MAPKAPK5, LPIN2, LCK, NR4A2, ITM2A, MYBL1, LRIG1, LTBP4, ITPKB, LDHA, MAN1C1, LEPROTL1, INPP4B, LAT, MXI1, OPTN, KLRK1, BEX3, MEN1, ITK, MAL, NPTXR, LDHB, LCP2, IL6ST, KLRC1, ITGA6, MAST4, IL7R, INPP4A, NELL2
Column: JLB-105-603-s001.docx-2-IL6R
Caption: phenotype and function of intrahepatic immune cells differ considerably to that of their peripheral counterparts.**1**  Supplementary Information  Click here for additional data file

Genes (38): SLC35D2, S100A10, PRKCQ, SEMA4D, TACC3, SYNE2, PLXDC1, RBMS1, PRF1, SYT1, PXN, SATB1, PDE4D, PCYT2, RASGRP1, PLAAT4, SPOCK2, PDE9A, PDCD1, SELPLG, SORL1, PRKCA, SLCO3A1, SOCS3, PIK3R1, S100B, RORA, STAT4, SH2D1A, RUNX2, PRKCI, S100A8, PIM1, RAB43, PTGER2, RGS10, SLC39A8, SNPH
Column: JLB-105-603-s001.docx-2-PCSK5
Caption: phenotype and function of intrahepatic immune cells differ considerably to that of their peripheral counterparts.**1**  Supplementary Information  Click here for additional data file

Genes (16): TNFRSF25, ZAP70, TNFAIP3, TOB1, TRA, TRERF1, UPP1, TNIK, WWP1, TCF7, TNFSF8, TXK, WNT10B, TBX21, TIAM1, VIPR1
Column: JLB-105-603-s001.docx-2-TARP
Caption: phenotype and function of intrahepatic immune cells differ considerably to that of their peripheral counterparts.**1**  Supplementary Information  Click here for additional data file

Genes (37): DICER1, IL15RA, CD40LG, IL2, IL21, CCL4, CD244, KLRC4, CD1D, IL18, JAK1, IKBKG, HLA-C, CSF2RB, CD48, NCR2, JAK3, KLRK1, FCGR3B, ETS1, HLA-A, IL12B, CD38, KIR3DL1, IL12A, FCGR2A, FCGR3A, IFNG, CX3CR1, IL15, NCR1, KLRB1, CISH, HLA-B, KLF4, FSTL1, CSF2RA
Column: JLB-105-603-s001.docx-3-ADIPOQ
Caption: phenotype and function of intrahepatic immune cells differ considerably to that of their peripheral counterparts.**1**  Supplementary Information  Click here for additional data file

Genes (17): ZAP70, STX11, SH2D1A, UNC13D, RAET1G, PTPRC, SYK, RAB27A, SMAD3, ULBP2, TNF, VAV1, TGFB1, TYK2, NCR3LG1, SLAMF6, PRF1
Column: JLB-105-603-s001.docx-3-NCR3
Caption: phenotype and function of intrahepatic immune cells differ considerably to that of their peripheral counterparts.**1**  Supplementary Information  Click here for additional data file

Genes (8): CCL3L3, SLC4A10, SPRY2, DET1, EXPH5, IGIP, MBOAT1, LDB2
Column: JLB-105-603.nxml--Unnamed_5
Caption: of NK cells was higher in the liver as compared to the blood (Fig. **1**)  The top liver‐enriched genes in T cells and NK cells derived from blood and liver during virally suppressed HBVGeneCXCR6SPRY2EXPH5CCL3L3LDB2SLC4A10DET1IGIPMBOAT1TNFSF14

Paper: PMC6924273
